Paper: PMC9219018
Source: Rummagene, which extracts columns of genes from supplementary tables. Genes are given as human symbols even where the study used another organism, and not in the table's order.

Column: ol-24-02-13378.nxml--Primer
Caption: annealing/extension at 60°C for 60 sec. Primer sequences were synthesized by TsingKe Biological Technology (**Table I**)  Primer sequences for reverse transcription-quantitative PCR and oligonucleotides for miRNA mimic, inhibitor and negative controlmiR-487aU6GAPDHmiR-219-5pmiR-331-5pNKX3-1CDK6AJUBADAPK1WNT5AKLF5KLF15SP1SP4miR-487a mimicmiR-NCmiR-487a-inhibitorInhibitor-NC
Genes (10): AJUBA, CDK6, DAPK1, GAPDH, KLF15, KLF5, NKX3-1, SP1, SP4, WNT5A
